Paper: PMC11402031
Source: Rummagene, which extracts columns of genes from supplementary tables. Genes are given as human symbols even where the study used another organism, and not in the table's order.

Column: mmc1.xlsx-Sheet1-Supplementary_Table_Genes_of_the_AlphaLiquid_100
Genes (8): ABL1, AKT1, APC, AKT2, ARAF, AR, ARID1A, ALK

Column: mmc1.xlsx-Sheet1-Unnamed_1
Genes (7): BCR, CBL, BRAF, BTK, CCNE1, CCND2, CCND1

Column: mmc1.xlsx-Sheet1-Unnamed_2
Genes (7): CDKN2A, CD274, CDK4, CDH1, CDK6, CEBPA, CSF1R

Column: mmc1.xlsx-Sheet1-Unnamed_3
Genes (9): ERBB2, FBXW7, ESR1, ERBB3, FGFR1, CTNNB1, EGFR, DDR2, DPYD

Column: mmc1.xlsx-Sheet1-Unnamed_4
Genes (10): GATA3, FGFR3, IDH1, GNA11, FLT3, GNAQ, HRAS, GNAS, FGFR2, IDH2

Column: mmc1.xlsx-Sheet1-Unnamed_5
Genes (10): KIT, KEAP1, MAP2K1, JAK2, JAK3, KDM6A, IGF1R, KDR, MAP2K2, KRAS

Column: mmc1.xlsx-Sheet1-Unnamed_6
Genes (10): MPL, MSH6, MSH2, MAPK3, MAPK1, MLH1, MET, MYC, MTOR, MDM2

Column: mmc1.xlsx-Sheet1-Unnamed_7
Genes (10): NTRK3, NF2, NOTCH1, NF1, NTRK1, NRAS, NTRK2, MYCN, NPM1, NFE2L2

Column: mmc1.xlsx-Sheet1-Unnamed_8
Genes (9): PDCD1LG2, PIK3R1, PPP2R1A, PMS2, PTEN, PPP2R2A, PIK3CA, PDGFRB, PDGFRA

Column: mmc1.xlsx-Sheet1-Unnamed_9
Genes (6): RHOA, RAF1, RHEB, PTPN11, RB1, RET

Column: mmc1.xlsx-Sheet1-Unnamed_10
Genes (10): TCF7L2, RIT1, SMAD4, STK11, STAG2, SMO, ROS1, SETD2, RUNX1, RNF43

Column: mmc1.xlsx-Sheet1-Unnamed_11
Genes (8): TERT, TSC2, UGT1A1, TOP2A, TSC1, U2AF1, TP53, VHL
